Paper: PMC9168757
Gene lists read by software from the paper's tables and supplementary files (Rummagene). Names were converted to human gene symbols, whatever the organism studied; row order is not kept.

Column: MOL2-16-2195-s001.xlsx-Table_S4-Table_S4_Mutation_characteristics_in_distinct_HCC_classification_a
Caption: All the datasets applied in this study are listed in Table **S1**  Table S1. Datasets applied in the study. Table S2. Clinical characteristics among the three tumor subtypes of LIHC in TCGA cohort. LIHC, liver hepatocellular carcinoma. Table S3. GSVA result showing the inter‐tumor heterogeneity of enriched pathways among the three subtypes in TCGA cohort. Table S4. Mutation characteristics in distinct HCC classification. Table S5. FRP and TPR result to identify the ‘hot tumor’ samples. Table S6. FRP and TPR result to identify the ‘cold tumor’ samples. Table S7. Classifier signatures, repressed and liver marker genes. Table S8. Cell types and marker genes using in the cluster definition. Table S9. mMφ‐related TF result obtained from SCENIC  Click here for additional data file
Genes (14): RYR2, PCLO, TTN, BAP1, LRP1B, MUC4, FAT3, ARID1A, APOB, ABCA13, CTNNB1, AXIN1, TP53, ALB

Column: MOL2-16-2195-s001.xlsx-Table_S7-Table_S7_Classifier_signatures_repressed_and_liver_marker_genes
Genes (37): SAA2, AZGP1, CAT, IL17RC, FGA, AVPR1A, ORM2, C3, ALB, INHBC, VTN, ACO1, RXRA, CD14, HRG, ANGPTL4, TFR2, KLKB1, SDC1, RBP5, RBP4, NAMPT, NR1I2, KNG1, CHP1, OASL, GHR, IL27, PIK3R1, C5, LPA, SAA1, PSMD1, MASP1, PGLYRP2, GCGR, ORM1

Column: MOL2-16-2195-s001.xlsx-Table_S7-Unnamed_3
Genes (35): C4BPB, ALDH1A1, SCD, NOTUM, CYP2E1, GGH, GSTO1, AKR1C4, TM4SF5, TST, PRAP1, CBR1, APOC1, UQCRQ, EPHX1, CYP3A4, ALDH1L1, CYP27A1, SPARCL1, APOA2, TMT1B, RARRES2, TXN, FTL, ASGR1, GLUD1, CES1, GLUL, UBB, AADAC, GAMT, GPX2, AHSG, ADH6, F10

Column: MOL2-16-2195-s001.xlsx-Table_S7-Unnamed_6
Genes (22): HLA-DPB1, HSP90AB1, IGF2, HLA-DRB1, DEFB1, TMSB4X, VIM, S100A6, ACTG1, S100A11, S100A10, SPP1, CD74, CALR, S100P, TMSB10, HSPA5, HLA-DRA, HLA-A, NTS, GRN, S100A9

Column: MOL2-16-2195-s001.xlsx-Table_S7-Unnamed_9
Genes (34): TYMP, LAYN, APOBEC3C, TNFRSF9, SLAMF1, CXCR3, SDC4, ICOS, SH2D2A, CXCR6, RHOC, DNPH1, CST7, GALM, CTSC, TNFRSF18, CD82, MAGEH1, COX5A, CCR8, TNFRSF4, BST2, IFI6, IGFLR1, COMMD3, CCND2, BATF, PKM, TPI1, DUSP4, IL1R2, FKBP1A, CTLA4, FOXP3

Column: MOL2-16-2195-s001.xlsx-Table_S7-Unnamed_10
Genes (24): CYP2E1, ADH4, ALB, AHSG, HPX, FGB, C6, AMBP, APOA2, GC, C4BPB, CYP4F2, SLC2A2, ADH1A, PROC, APOB, SAA4, F9, SERPINA6, SERPINC1, AFM, FGG, FGA, SERPIND1

Column: MOL2-16-2195-s001.xlsx-Table_S7-Unnamed_11
Genes (28): PDE4DIP, NEK7, CRTAM, DTHD1, TC2N, EEIG1, ITM2C, AOAH, CCL4L1, CD84, SH2D1A, CCL4, CCL3L1, CXCR4, PVRIG, CMC1, CD74, CD44, TRAT1, GZMK, EOMES, CCL5, WIPF1, EPHA1, MS4A1, CCL3L3, F2R, CLDND1

Column: MOL2-16-2195-s001.xlsx-Table_S9-Table_S9_mMφ-related_TF_result_obtained_from_SCENIC
Genes (6): BATF, CREM, ARID5B, REL, TF, GABPB1

Column: MOL2-16-2195-s001.xlsx-Table_S9-Unnamed_1
Genes (30): CORO1B, IL12RB2, IKZF2, HS3ST3B1, TNFRSF4, ARID5B, ICOS, LAIR2, CTLA4, FANK1, SELL, TNFRSF9, IKZF4, RAB9A, ETV7, RTKN2, LAYN, BATF, TBC1D4, ICA1, CGA, LTA, STAM, PHTF2, IL2RA, DUSP16, TIGIT, DUSP4, PMCH, METTL8
